Gene lists read by software from the paper's tables and supplementary files (Rummagene). Names were converted to human gene symbols, whatever the organism studied; row order is not kept.

Genes (5): C2, C6, C5, C4A, C3
Column: polymers-10-00764.nxml--Pro-Initiator_R

Paper: PMC6403881
